Paper: PMC6732606
Gene lists read by software from the paper's tables and supplementary files (Rummagene). Names were converted to human gene symbols, whatever the organism studied; row order is not kept.

Column: BMRI2019-8023541.nxml--Name_of_the_host_gene
Caption: The characteristics of **2**  Clinical characteristics and quality evaluation of articles enrolled in the prognosis analysisSNAP47DDX42PRKCIPVT1FGFR3CDR1as/BANPPDZD8ARFGEF2FADS2SHPRHP4HB
Genes (10): FADS2, PDZD8, PRKCI, SNAP47, ARFGEF2, P4HB, SHPRH, DDX42, FGFR3, BANP
